Paper: PMC5052051
Gene lists read by software from the paper's tables and supplementary files (Rummagene). Names were converted to human gene symbols, whatever the organism studied; row order is not kept.

Column: supp_gr.207076.116_Supplemental_Table_S2.xlsx-VAR_BBC-Unnamed_2
Caption: Supplemental Material
Genes (765): A2M, ABCA12, ABCB11, ABCB9, ABCC8, ABCG8, ABTB3, ACAD10, ACAD9, ACADL, ACLY, ACSL1, ACSS3, ACTL7A, ACTR10, ACTR3, ACTR8, ADAM12, ADAMDEC1, ADAMTS12, ADAMTS18, ADAMTS8, ADD2, ADGRG1, ADHFE1, AFM, AGGF1, AGL, AGXT2, AKAP6, AKAP8, AKIP1, ALDH9A1, ALG10, ALG12, ALX3, AMBP, ANKRD50, ANKRD61, ANKRD9, ANXA10, AOX1, AP1G2, AP3B1, APC, APMAP, ARHGAP12, ARHGEF37, ARHGEF40, ARID4A, ARID5A, ARL2, ARL4D, ARL6IP6, ARMC3, ARSB, ARSG, ARSK, ASMTL, ASPHD1, ATAD5, ATF4, ATG14, ATP2A1, ATP2B4, ATP6V0A4, ATXN10, AZI2, B3GNT7, B4GALNT3, BAG3, BAG5, BAZ2A, BBS9, BEST3, BFAR, BICRAL, BIRC6, BOD1L1, BPGM, BPI, BPIFC, BRD7, BRINP3, BTBD17, BUB1B, BUD13, C3orf49, CA10, CACNB1, CADPS, CALCRL, CAMK1, CAPN2, CAPN8, CAPRIN1, CAPS2, CARMIL1, CASP3, CASP9, CAST, CBR4, CBX3, CCDC112, CCDC47, CCDC59, CCDC77, CCHCR1, CCNT1, CD46, CD96, CDC123, CDH2, CDH22, CDH3, CDHR2, CDK5RAP2, CDKL2, CELF2, CENPF, CEP68, CHMP1A, CHMP5, CHRNB1, CHST8, CKMT2, CLCC1, CLK2, CNDP2, CNKSR3, CNTNAP4, COG3, COG6, COL4A3, COL5A3, CPNE3, CPPED1, CPQ, CRB1, CREBBP, CROT, CRYBG2, CSF1R, CSPG4, CSPP1, CSRNP1, CTNNA2, CYBRD1, CYP39A1, DAGLA, DAPK1, DBT, DCAF16, DCDC1, DCDC2, DCPS, DCT, DENND2B, DENND4A, DGCR8, DGKB, DHRS13, DHX29, DHX35, DHX57, DHX58, DICER1, DKK1, DNAAF4, DNAH9, DNAJC18, DNMT3B, DOCK9, DSP, DTNA, DUOX1, DUSP19, DYSF, E2F8, ECT2, ECT2L, EIF3J, EIF4H, ELK4, EML6, ENDOU, ENKUR, ENO4, ENPP5, EP400, EPB41L3, EPHA10, EPHX4, EPRS1, ERBB3, ERBIN, ERCC5, ERMN, EXOSC4, EXT1, F2R, F5, FAM111B, FAM124B, FAM149A, FAM149B1, FANCA, FANCD2, FANK1, FASTK, FASTKD2, FASTKD3, FAT1, FAT2, FAT3, FBN1, FCSK, FEM1B, FERMT1, FERMT3, FGGY, FHIP1B, FHIP2A, FHL2, FHOD3, FIGNL1, FKBP8, FNDC3B, FOLR2, FPGT, FREM1, FRMD3, FRY, FSHB, FSTL5, FTMT, FTO, FUT2, FUT5, FUT8, GABPB2, GAL3ST4, GALNT16, GARNL3, GASK1B, GDF2, GDF6, GEN1, GFM1, GIT2, GJA4, GLDC, GLG1, GNAS, GNAT2, GNRHR, GOLGA4, GOLGA7, GORASP1, GPC2, GPLD1, GPN2, GPR156, GPR171, GPRC5D, GPRIN2, GPSM2, GPT2, GPX6, GRB14, GSPT1, GULP1, GYG1, H1-2, HAGHL, HAO2, HELB, HERC3, HEXD, HEXIM2, HMCN1, HMGCS2, HMGN3, HP1BP3, HPS1, HPX, HSPA1L, HSPBP1, HTRA2, ICE2, IGF2R, IGSF3, IL16, IL17RD, IL20RA, ILDR1, INHA, INHBE, INTS5, INTS7, INTS8, IQCC, IQSEC1, IRAK4, ITGA10, ITGB6, ITPR1, ITPR3, IVL, IVNS1ABP, JCAD, KARS1, KBTBD6, KCNG1, KCNH6, KCNK1, KCNMA1, KCTD1, KCTD21, KCTD7, KDM5A, KICS2, KIF18B, KIF3A, KIF5A, KIFC1, KIFC2, KITLG, KLHL1, KLK1, KLK12, KRT73, KRT86, KSR2, LAMA4, LAMB1, LARGE1, LARP6, LARS1, LCT, LMF2, LMOD2, LNX1, LOXL3, LPL, LRIT3, LRP12, LRP4, LRP8, LRRC17, LRRC32, LRRC4, LRRK2, LRRN1, LYAR, LYRM1, LZTS1, LZTS2, MACF1, MADD, MAGI3, MAML2, MAMSTR, MANBA, MANEA, MAP10, MAP1S, MAP2, MAPK1IP1L, MAPK8IP2, MARCKSL1, MARK1, MARK4, MATN2, MBL2, MED22, MEDAG, MELK, METTL18, METTL5, METTL8, MFRP, MGST1, MGST2, MICAL1, MINDY1, MINDY4, MINPP1, MLPH, MMP19, MMS22L, MNS1, MPDZ, MPEG1, MPHOSPH9, MRAP2, MRM1, MRM2, MRPL24, MRTFB, MSH2, MSR1, MSS51, MTERF2, MTFR1L, MTFR2, MTMR4, MTMR9, MTRF1, MTRR, MTTP, MVP, MX1, MYEF2, MYH15, MYH6, MYH9, MYO10, MYO1B, MYO6, MYOF, MYOM1, NAA25, NAGA, NASP, NBN, NCAPD3, NCOA4, NCOR1, NCR3LG1, NDST1, NEDD9, NETO1, NFE2L1, NFXL1, NHLRC3, NIPAL2, NLRP12, NME7, NOL11, NOTCH4, NPSR1, NR2C2, NR2E3, NTSR2, NUDC, NUP153, NUP205, NUP210, NUP214, NUSAP1, NWD1, NYNRIN, OCIAD2, OR4D5, ORC1, ORC3, ORC4, OSMR, OTOF, OTUD7B, OXNAD1, P2RX6, PABPC1, PAN2, PARD6A, PBLD, PCDH1, PCDH10, PCDH17, PCDH20, PCDHA13, PCED1A, PCOLCE2, PDCD7, PDE6B, PDK1, PDZD8, PEG10, PGAM2, PGK2, PGM3, PHF3, PHLDB1, PHLPP2, PHTF1, PHYH, PIF1, PIGR, PIK3C2G, PIK3R1, PKN2, PLA2G12A, PLA2G4F, PLA2R1, PLAU, PLBD1, PLCB4, PLCD4, PLCE1, PLIN2, PLIN4, PLS1, PNN, PNOC, POFUT2, POGZ, POLH, POLK, POLQ, POLR3F, PPARG, PPP1R2, PPP1R9A, PPRC1, PRDM10, PREX2, PRIMPOL, PRKDC, PRKG1, PRP4K, PRRC2A, PRSS8, PSMG1, PTCD3, PTGIS, PTPRQ, PTPRZ1, PYGL, PYGM, R3HDM2, RAB11FIP5, RALGPS2, RAP1GDS1, RAPGEF2, RASGRP3, RB1, RBFA, RCC1L, RECQL4, REL, RFT1, RHAG, RNASEH2B, RNF115, RNF20, RNPC3, ROBO4, RPAP1, RPIA, RPP38, RPS6KA2, RSL1D1, RTN4, RUNDC1, RWDD2A, SAFB, SAFB2, SAXO1, SAYSD1, SBF2, SCG2, SCGN, SCN2A, SCRN3, SCYL3, SDR39U1, SEMA3D, SEMA4D, SERPINA5, SERPINB2, SERPINE2, SESN1, SETD1A, SETD4, SETDB1, SETDB2, SF1, SF3A3, SFTPD, SGCB, SGCE, SGK1, SIRT4, SKA1, SLC13A5, SLC16A13, SLC16A4, SLC17A3, SLC17A8, SLC24A1, SLC25A12, SLC25A20, SLC26A5, SLC27A5, SLC2A11, SLC34A2, SLC34A3, SLC35H1, SLC44A4, SLC46A1, SLC4A1, SLC5A10, SLC5A3, SLC66A3, SLC7A9, SLC8A1, SLC8A3, SLC9A9, SLIT3, SMN1, SMOC2, SNAPC4, SNTA1, SOCS5, SPOCK2, SPTA1, SPTLC2, SREK1, SRFBP1, SRRT, SSRP1, SSU72, ST8SIA1, ST8SIA4, STAB1, STAM, STC2, STEAP4, STIL, STOML1, STXBP5, SUPT20H, SYDE2, SYNE2, SYNGR1, SYNM, SYNPO2, SYNRG, SYT10, SYT3, SYTL1, SYTL2, TAF6, TAS2R3, TBC1D2, TBC1D22A, TBCD, TBXAS1, TCAF1, TCAF2, TCF20, TDRD3, TDRD6, TEK, TGM1, THBS4, THTPA, TICAM1, TIMELESS, TIMM8B, TJP3, TK2, TLK2, TLR1, TLR10, TLX2, TM6SF1, TM9SF1, TMA16, TMBIM6, TMED5, TMED6, TMEFF2, TMEM144, TMEM26, TMEM260, TMEM44, TMF1, TMX4, TNC, TNKS, TNPO1, TNRC6B, TNS1, TOM1, TOMM6, TP53, TPST2, TRAF3IP2, TRH, TRIM27, TRIM36, TRIM38, TRIP12, TRNAU1AP, TRPT1, TSPYL4, TSPYL5, TTC13, TTF2, TTLL9, TTPAL, TYRO3, TYW1, U2AF1L4, UBALD1, UBN2, UBQLN3, UCP2, UFL1, UGGT1, UGT2A3, UGT8, UMPS, UNC13C, UNC93B1, UPK3BL1, URB1, USH1C, USH2A, USP45, USP5, UTP4, VANGL1, VCAN, VEZF1, VIT, VMP1, VPS36, VSIG10, VWA7, VWF, WFIKKN2, WIF1, WIPF2, WRN, WWP1, XIRP1, XRCC5, YTHDF3, ZBTB11, ZBTB25, ZBTB40, ZBTB5, ZC3H14, ZFP3, ZFYVE16, ZKSCAN8, ZNF165, ZNF174, ZNF189, ZNF227, ZNF331, ZNF335, ZNF655, ZNF668, ZNF740, ZNF862, ZPR1, ZSCAN2, ZSCAN26, ZSCAN31, ZSWIM2, ZZEF1

Column: supp_gr.207076.116_Supplemental_Table_S2.xlsx-VAR_NZDC-Unnamed_2
Caption: Supplemental Material
Genes (1287): A2M, AADAC, AADAT, AAR2, AARSD1, AASDHPPT, ABCA12, ABCA3, ABCA4, ABCA7, ABCA9, ABCC1, ABCC3, ABCC8, ABCD2, ABCD4, ABHD11, ABHD14B, ABI2, ABL1, ABO, ACACA, ACAD10, ACAD11, ACAN, ACAT1, ACBD4, ACE, ACLY, ACMSD, ACOX1, ACSL5, ACTN3, ACTR2, ACYP2, ADAMTS1, ADAMTS12, ADAMTS20, ADAMTS5, ADAMTSL4, ADCK1, ADCY4, ADCY5, ADCY6, ADCY7, ADD1, ADGRB1, ADGRD1, ADGRG1, ADHFE1, ADPRHL1, ADRB2, AFAP1L2, AFG2B, AFM, AFMID, AGL, AGT, AGXT2, AHCYL2, AK8, AKAP10, AKAP5, AKAP8, ALDH1L1, ALDH3A2, ALDH3B1, ALDH8A1, ALOX5, ALS2CL, AMBN, AMBP, AMBRA1, AMN, AMPH, AMY2B, ANAPC4, ANGPT4, ANGPTL7, ANKRD13A, ANKRD33B, ANKRD39, ANKRD50, ANKRD52, ANKRD6, ANKZF1, ANXA11, AP1G2, AP2A2, AP3B2, AP3D1, AP5Z1, APLP1, APPL1, APPL2, APRT, AREL1, ARHGAP12, ARHGAP32, ARHGEF10L, ARID3A, ARID4A, ARID5A, ARL3, ARMC2, ARMC6, ARMC7, ARRDC4, ARSG, ASAP1, ASAP3, ASB15, ASS1, ATF5, ATG13, ATG2A, ATG4B, ATG5, ATL1, ATP13A2, ATP1A1, ATP2B2, ATP5MC3, ATP8A1, ATP8B1, ATP8B3, AUH, AVP, AXIN1, AZGP1, B3GALNT1, B3GNT6, B4GALT2, BAALC, BAG6, BANF2, BBS5, BBS9, BBX, BCAR1, BCAR3, BCO2, BFSP1, BIN2, BIRC6, BLTP2, BMP8A, BMS1, BOD1L1, BORA, BPIFB6, BRCA1, BRD2, C1QBP, C1QTNF6, C2, C2CD2, C5, C5AR2, C7, C8B, CABP2, CACNA2D1, CACNA2D3, CAD, CAPS, CARD14, CARD6, CARF, CARMIL3, CASC3, CASP4, CATSPER2, CATSPERT, CBX7, CCAR1, CCDC122, CCDC13, CCDC141, CCDC146, CCDC166, CCDC174, CCDC69, CCDC8, CCDC80, CCDC88A, CCDC88C, CCDC91, CCN2, CCNL1, CCSER1, CCT8, CD101, CD164L2, CD40, CD59, CD5L, CDC42BPG, CDC45, CDCA2, CDCA7L, CDH10, CDH11, CDH18, CDH22, CDH23, CDH8, CDHR4, CDHR5, CDK5RAP2, CDK5RAP3, CDKN3, CDRT4, CDV3, CEBPZ, CELSR2, CELSR3, CEP162, CEP290, CEP43, CEP57, CEP95, CERS4, CES1, CES4A, CETN3, CGN, CGREF1, CHCHD7, CHD6, CHRM1, CHRNA4, CHRNA7, CHST8, CHST9, CHURC1, CIBAR2, CILK1, CIST1, CKAP5, CKMT2, CLASP1, CLASP2, CLDN19, CLIP1, CLIP2, CLPTM1L, CLSTN3, CMKLR1, CNDP1, CNGA3, CNGB1, CNPPD1, COL11A2, COL12A1, COL15A1, COL5A3, COL6A1, COLGALT1, COPB2, CORO6, CORO7, CPEB3, CPT2, CPZ, CRCP, CRYBB3, CRYBG2, CSF2RB, CSPP1, CTBP2, CTBS, CTDSPL, CTDSPL2, CTH, CTSV, CUBN, CWC15, CWC27, CXCR6, CYB561A3, CYB5A, CYP2C19, CYP2R1, CYP3A5, CYP4A22, CYP4F2, D2HGDH, DAAM1, DAB2IP, DAXX, DCLRE1C, DCTN1, DDAH2, DDC, DDOST, DDX21, DDX24, DDX25, DDX49, DELE1, DENND2B, DENND4A, DERA, DHCR7, DHODH, DHRS1, DHTKD1, DHX32, DHX34, DHX37, DIAPH3, DIMT1, DIO2, DLL3, DNAH7, DNAH9, DNAJC3, DNASE1L3, DNASE2, DNMBP, DOC2A, DOCK6, DOCK7, DOCK8, DOCK9, DPH1, DPP6, DPY19L2, DPYD, DPYS, DRC1, DRC11, DRC12, DRC7, DSC1, DSG2, DSP, DUOX1, DYNC1I1, DYNLT2, DYSF, ECD, ECE1, ECE2, ECT2, EEF2KMT, EEIG1, EFHB, EFHC1, EHBP1L1, EIF2AK3, EIF2B3, ELF2, ELFN1, ELMO1, ELMOD3, EME1, EMID1, ENO3, ENOPH1, ENPP1, ENPP2, ENPP5, EP400, EPB41L4A, EPHA3, EPHB6, EPHX3, EPOR, EPS15L1, ERAP1, ERBB3, ERCC5, ERCC6, ERI3, ESS2, ETNPPL, ETV3L, EVC, EVI2B, EVPL, EXOC3L1, EXOC4, EXTL1, F12, FAABTP, FAIM, FAM124B, FAM13A, FAM13C, FAM149B1, FAM161B, FAM171B, FAM209B, FAM78A, FAM78B, FAM89A, FAN1, FANCA, FANCE, FANCM, FAR1, FARP1, FAT2, FAT3, FBF1, FBN1, FBXL14, FBXO10, FBXO39, FDXR, FGD3, FGF5, FHIP1B, FHOD1, FHOD3, FIBP, FIG4, FIGNL1, FKBP8, FKRP, FLNC, FLVCR2, FMO5, FNBP1, FNDC3B, FOXJ2, FPGS, FRA10AC1, FREM1, FRMD4A, FRS3, FRYL, FSD2, FSTL5, FUCA1, FURIN, FUT2, FUT7, FUZ, FXYD3, GABPA, GABPB2, GABRG2, GAK, GAL, GALC, GALNS, GALNT12, GALNT18, GALNT2, GALNT4, GANAB, GAPDHS, GAS2L1, GATC, GCC1, GCLM, GDAP2, GDPD5, GEN1, GFI1B, GFM1, GGACT, GGCX, GINS3, GIPC3, GLI1, GMFB, GNB5, GNL2, GNLY, GNPTAB, GOLGA2, GOSR1, GPAM, GPC2, GPHA2, GPN2, GPNMB, GPR107, GPR108, GPR17, GPR176, GPR179, GPR183, GPR61, GPRC5D, GPT2, GRID2IP, GRIK3, GRIN2C, GRK5, GSK3A, GSR, GSTA3, GSTA5, GSTM1, GTF2A2, GTPBP3, GUCA1B, GUCY1A2, GUCY1B1, GYPB, HACE1, HAL, HAPLN1, HASPIN, HAUS4, HAVCR1, HBB, HBP1, HCAR1, HECTD2, HELB, HERC2, HERPUD1, HEXIM2, HGFAC, HIF1A, HK1, HMMR, HNF1A, HOGA1, HOMER2, HP1BP3, HPDL, HPS5, HPX, HRC, HSD11B1L, HSD17B14, HSPA13, HSPB3, HTATSF1, HTR1E, HTR1F, HTR2B, HTR4, HYAL1, IAH1, IAPP, ICE2, IFI27L2, IFIT3, IFNK, IFT52, IFT54, IFT57, IGF2R, IKZF5, IL10RA, IL21R, IL23A, IL2RA, IL33, IL33R, IL4R, IMPACT, IMPG1, INIP, INO80C, INPP5E, INSM2, INVS, IPO5, IQGAP3, IQUB, IRAG1, ISOC2, ISY1, ITGA10, ITGA2, ITGA7, ITGA9, ITGAD, ITGAL, ITGB1, ITGB2, ITGB3BP, ITGB5, ITGB6, ITIH2, ITIH3, ITIH4, ITPKC, JAKMIP1, JCAD, JMJD1C, KALRN, KANK4, KARS1, KBTBD12, KCND3, KCNMB3, KDM5A, KHNYN, KIF15, KIF17, KIFC2, KIRREL3, KITLG, KLF11, KLHL14, KLHL33, KLK10, KLK8, KMT2E, KNTC1, KRCC1, KRT222, KRT33A, KRT4, KRT40, KRT74, KRT78, KRT82, LAMA4, LARGE2, LARP6, LATS1, LDLRAD3, LEPROT, LGR4, LHCGR, LIMCH1, LIN54, LIPE, LIPM, LIX1, LLGL2, LMF2, LONP2, LOXL3, LOXL4, LPIN3, LRCH4, LRFN2, LRRC23, LRRD1, LRRFIP1, LRRIQ1, LRRK2, LRSAM1, LURAP1L, LY6G6F, LY75, LYPD5, LYSMD2, LYST, MACF1, MAD2L1BP, MADD, MAG, MAK, MALL, MAN2C1, MANBA, MANSC1, MAP10, MAP1S, MAP3K13, MAP3K19, MAP4, MAPK1IP1L, MAPK8IP2, MARK1, MAT2B, MATCAP1, MB21D2, MBOAT1, MCFD2, MCM3, MDH1B, MDN1, MED12L, MED26, MEGF10, MERTK, MET, METTL17, MFAP4, MFSD8, MICAL1, MICALL2, MIEF1, MIMS2, MINDY4, MITD1, MLF2, MLPH, MLST8, MMAB, MMP12, MMP14, MMP15, MMP3, MMRN1, MMS22L, MNS1, MOB3A, MOCS1, MON1B, MORN3, MOSPD3, MPDZ, MPHOSPH9, MPI, MPP3, MRC2, MRI1, MRM2, MROH1, MRPL41, MRPS18A, MRS2, MRTFB, MS4A7, MSH3, MSS51, MTFR1, MTHFD1L, MTMR3, MTO1, MTRF1, MTX1, MUS81, MUTYH, MVP, MYH3, MYH7, MYH8, MYO19, MYO1D, MYO9B, NAALAD2, NAGK, NAGPA, NARS1, NAV3, NBAS, NBEAL1, NBR1, NCBP2, NCR3LG1, NDUFA12, NDUFS2, NEIL1, NELL2, NEMF, NES, NETO1, NFATC1, NFATC4, NFKBIE, NGB, NHSL1, NIM1K, NIT1, NLGN1, NLRP12, NLRP3, NME1, NME5, NOC3L, NOD2, NOL4, NOL6, NOP16, NOP53, NOS1AP, NOS2, NOTCH4, NOX5, NPAS2, NPC1, NPM2, NPR1, NPY2R, NPY5R, NR1I2, NR3C2, NRCAM, NRDC, NRDE2, NRF1, NSUN3, NT5C2, NTMT1, NTN1, NUDCD1, NUDT16, NUMA1, NUMB, NUP153, NUP155, NUP188, NUP210, NWD1, OAS2, OAT, ODAD2, ODF2L, ODF4, OGFR, OGG1, OLFML1, OMG, OPA1, OR4X1, ORC1, ORC2, OS9, OTOP1, OTOS, OTUD4, OXCT2, P4HA3, PADI4, PAK1IP1, PAK6, PALB2, PANX3, PAOX, PARP14, PARP9, PARVB, PATL1, PCCA, PCDH10, PCDH20, PCDHB11, PCDHB6, PCK1, PCOLCE, PCSK2, PDCD7, PDCL3, PDHX, PDK2, PDLIM2, PDLIM5, PDXDC1, PEG10, PER2, PEX1, PEX19, PFAS, PGA5, PGM1, PGM5, PGP, PHACTR4, PHETA2, PHF11, PHLDB1, PHOSPHO1, PHRF1, PHYHIP, PI16, PIAS3, PIGF, PIK3C2G, PKN3, PKP4, PLA2G4F, PLA2G7, PLAU, PLCB2, PLCD4, PLCL2, PLD6, PLEKHA4, PLEKHM3, PLSCR5, PLXNA4, PMEL, PNPLA1, POC5, POGZ, POLE, POLI, POLL, POLM, POLR1A, POLR1B, POLR1F, POLR3A, POMT1, PON3, POU1F1, PPARGC1A, PPIP5K2, PPP1R37, PPP1R42, PPP1R9A, PPP4R3A, PPRC1, PREP, PREX2, PRKN, PRLHR, PRODH, PRODH2, PROM1, PRR15L, PRSS54, PSD, PSMA3, PSMD13, PSME4, PSRC1, PTCD3, PTH2R, PTK2, PTK7, PTMS, PTPN13, PTPN22, PTPRB, PTPRE, PTPRR, PTPRZ1, PUS3, PYGM, PYROXD2, QSER1, RAB27A, RAB2B, RAB3B, RAB7A, RABGGTB, RAD50, RAD51B, RAD52, RAP1GAP, RAPGEF2, RARS2, RBFA, RBM23, RBM34, RBM5, RCSD1, RCVRN, RDH13, REC8, REEP3, RET, RETREG1, REV3L, REXO1, RGL3, RHAG, RHNO1, RHOT1, RIN1, RIOK2, RIPOR2, RLF, RMDN2, RMND1, RND1, RNF114, RNF125, RNF14, RNF148, RNF20, RNLS, RPAP1, RPF2, RPH3A, RPL26L1, RPL29, RRP12, RRP7A, RSPH14, RTKN, RTN2, RTTN, RUBCN, RUFY2, RUFY4, RUSC2, RUVBL2, RXFP4, S100A12, SACK1B, SAMD13, SART1, SAV1, SBF2, SCFD2, SCGN, SCLY, SCN1A, SCN9A, SCP2, SCPEP1, SCRN1, SCRN2, SDHA, SECTM1, SELENOS, SELPLG, SERBP1, SERGEF, SERPINA1, SERPINA11, SERPINB6, SESTD1, SEZ6L2, SFTPA1, SGO2, SGSH, SGTB, SHISAL2B, SHPK, SHROOM3, SIDT1, SIRAL2, SIRPB1, SIRT2, SIRT4, SIRT5, SIRT6, SIX5, SLC16A6, SLC19A1, SLC20A1, SLC22A16, SLC22A17, SLC24A1, SLC25A48, SLC25A51, SLC26A7, SLC27A6, SLC29A2, SLC30A2, SLC35A3, SLC35A5, SLC39A13, SLC39A2, SLC43A1, SLC43A3, SLC44A3, SLC44A4, SLC46A1, SLC46A2, SLC4A3, SLC5A9, SLC67A1, SLC6A15, SLC6A4, SLCO1A2, SLCO2B1, SLIT3, SMAP2, SMARCD3, SMG5, SMG6, SMTN, SMYD1, SNAP47, SNAP91, SNAPIN, SNCAIP, SNTA1, SNX30, SNX6, SNX7, SNX9, SOD1, SORCS3, SOX30, SPARCL1, SPECC1L, SPEG, SPESP1, SPG7, SPINK5, SPOCK1, SPTA1, SPTY2D1, SQOR, SQSTM1, SREBF1, SS18L2, SSH3, SSX2IP, ST8SIA5, STAB2, STAM, STAMBPL1, STIL, STK24, STK36, STN1, SULF2, SULT1C4, SUOX, SVIL, SYN3, SYNC, SYNE2, SYNGAP1, SYNRG, SYT4, TAB2, TAF6, TANC2, TASOR, TBATA, TBC1D14, TBC1D2, TBCE, TBPL1, TBX10, TBX19, TBX2, TBX6, TCF25, TCTN1, TDRD3, TDRD6, TECPR2, TEKT1, TEP1, TF, TFR2, TGM2, TGS1, THAP10, THBS2, THEM4, THSD7A, TICAM1, TIE1, TJP2, TKTL2, TLR2, TLR9, TM7SF2, TMBIM1, TMED3, TMEM119, TMEM120A, TMEM135, TMEM17, TMEM67, TMOD1, TMPRSS2, TMTC1, TNFRSF13C, TNS1, TNS4, TNXB, TOP3B, TOPAZ1, TOPBP1, TP53BP1, TPGS2, TPP1, TRAK2, TRAPPC12, TREX1, TRH, TRIM10, TRIM15, TRIM34, TRIM52, TRIM68, TRIM7, TRIO, TRIP12, TRPC1, TRPC7, TRPM7, TRPM8, TSC22D2, TSC22D4, TSEN54, TSKS, TSPAN1, TSPAN12, TSPAN3, TSPYL5, TSR1, TTBK2, TTC16, TTC17, TTC5, TTF1, TTK, TTLL7, TTLL9, TTYH2, TUBGCP3, TUBGCP4, TUT1, TXNDC9, TYRO3, TYW1, UACA, UBAP1, UBAP2, UBE3B, UBR1, UBR4, UBXN2B, UFL1, UHRF2, ULK3, UNC13B, UNC13C, UNC45A, UNC80, URB2, URI1, USHBP1, USO1, USP44, USP45, VARS2, VASH1, VCAN, VIM, VIPR1, VIRMA, VLDLR, VMA12, VPS11, VPS33A, VPS50, VWA7, VWF, WBP11, WDFY4, WDR19, WDR4, WDR59, WDR75, WIPF2, WWOX, WWP2, XBP1, XDH, XRCC2, XRCC4, YAF2, YTHDF3, ZAR1L, ZC3HAV1L, ZC3HC1, ZDHHC22, ZFHX4, ZKSCAN5, ZMYND12, ZNF165, ZNF174, ZNF177, ZNF180, ZNF215, ZNF226, ZNF227, ZNF292, ZNF335, ZNF345, ZNF350, ZNF366, ZNF391, ZNF462, ZNF48, ZNF524, ZNF548, ZNF555, ZNF570, ZNF572, ZNF599, ZNF622, ZNF638, ZNF652, ZNF800, ZNF862, ZNF879, ZSCAN12, ZSCAN31
